Paper: PMC7701143
Source: Rummagene, which extracts columns of genes from supplementary tables. Genes are given as human symbols even where the study used another organism, and not in the table's order.

Column: fvets-07-547644.nxml--Target_gene
Caption: Master Mix 2× (5 μL/well, 4367846, Applied Biosystems) and canine-specific TaqMan primers (0.5 μL/well, **Table 2**)  Identification numbers of TaqMan primers (TaqMan® Gene Expression Assays, Thermo Scientific) used in the present studyGAPDHIL-1βIL-6IL-8MMP1MMP3COX-2
Genes (5): GAPDH, IL6, MMP1, MMP3, PTGS2
